Paper: PMC7332983
Gene lists read by software from the paper's tables and supplementary files (Rummagene). Names were converted to human gene symbols, whatever the organism studied; row order is not kept.

Column: EMBR-21-e48192-s003.docx-0-Gene_Symbol
Caption: as the most enriched protein in anti‐FLAG pull‐down in comparison with the control experiment (**Table EV1**)  Table EV1  Click here for additional data file
Genes (41): SON SQSTM1 SMC1A TCHP GLB1 TOP2A RPL22 ACTN1 RPL17 EPRS1 RPL23A RPL24 AP3B1 LRRC59 MIB1 RPL3 PCM1 NME1 SND1 USP9X ABCF1 RPS25 EIF2S1 MTDH MYCBP2 DARS1 HNRNPA2B1 IMPDH2 YBX3 CTSA CCAR2 AP2B1 EIF3CL PRKDC DDB1 CDK1 RPS6 PARP1 TUBB IARS1 EIF5B
